Paper: PMC7417924
Gene lists read by software from the paper's tables and supplementary files (Rummagene). Names were converted to human gene symbols, whatever the organism studied; row order is not kept.

Column: ECAM2020-9506363.nxml--Unnamed_0
Caption: and RANTES were significantly lower in the shikonin group than in the dexamethasone group (**Table 6**)  Proinflammatory cytokine levels of the shikonin-treated group and dexamethasone-treated group (n = 6)MeanIL-4IL-5IL-6IL-9IL-13IL-17AMCP-1MIP-1αMIP-1βRANTES
Genes (8): CCL2, CCL5, IL13, IL17A, IL4, IL5, IL6, IL9
